Source: Rummagene, which extracts columns of genes from supplementary tables. Genes are given as human symbols even where the study used another organism, and not in the table's order.

Genes (6): C2 C6 C4A C12orf57 C3 C5
Column: molecules-30-03962.nxml-Table_1-Unnamed_0; molecules-30-03962.nxml-Table_2-Salt

Paper: PMC12525534
